Gene lists read by software from the paper's tables and supplementary files (Rummagene). Names were converted to human gene symbols, whatever the organism studied; row order is not kept.

Genes (5): COL1A1, DCN, MKX, TNC, GAPDH
Column: 441_2021_Article_3416.nxml--Gene_symbol
Caption: For cDNA synthesis 1**2**  Primers used for gene expression analysisCOL1A1DCNTNCCXN43MKXTNMD (LOC100125994)GAPDH

Paper: PMC8211585
